Paper: PMC10774280
Source: Rummagene, which extracts columns of genes from supplementary tables. Genes are given as human symbols even where the study used another organism, and not in the table's order.

Column: 41598_2024_51451_MOESM1_ESM.docx-2-Target_gene
Caption: induction was validated by analyzing serum glucose and all rats in control group and DM-**1**  Supplementary Information
Genes (8): BTRC CCND1 EDN1 IGF1 MAP2K1 MOV10 MYCN NTRK2
